Paper: PMC12823060
Source: Rummagene, which extracts columns of genes from supplementary tables. Genes are given as human symbols even where the study used another organism, and not in the table's order.

Column: IJO-68-3-05843-Supplementary_Data2.pdf-3-Gene_name
Genes (12): BAX, CCNA2, CCNB1, CCND1, CCND3, CCNE1, CCNE2, CCNG2, MTOR, NOTCH3, SNAI1, TWIST1

Column: IJO-68-3-05843-Supplementary_Data2.pdf-4-Unnamed_0
Genes (12): AKT1, CDK1, CDK2, CDK4, CDK6, CDK7, CDKN1B, FOXO3, PDPK1, PIK3CG, PLK1, RBL2

Column: IJO-68-3-05843-Supplementary_Data2.pdf-5-TP-53
Genes (14): APC, CDKN1A, CTNNB1, E2F4, ELAVL1, GADD45A, LEF1, MAPK3, MAPK8, RBL1, SFN, SMAD2, STAT1, TCF7

Column: IJO-68-3-05843-Supplementary_Data2.pdf-6-Unnamed_0
Genes (7): CDC25C, E2F3, EP300, GAPDH, PTPN18, RB1, WEE1
